Source: Rummagene, which extracts columns of genes from supplementary tables. Genes are given as human symbols even where the study used another organism, and not in the table's order.

Genes (133): ADAM19 ADAMTS15 ADAMTS6 ALKBH3 AMIGO2 ANGPTL4 ANKRD10 ANPEP ANTXR2 APCDD1L ARRDC4 ARSI BHLHE40 BMP1 CALB1 CCN2 CD163L1 CDCP1 CDK14 CDKN1A CEP170 CGB5 CGB7 CLTB COL1A1 COL5A1 CST6 CYP4F11 CYP4F3 DCLK1 DLX2 DSEL ESAM ESM1 ETS2 ETV1 FAM221A FERMT1 FGF2 FGFR1 FLNC FLRT2 FRMD6 G0S2 GATA2 GDPD3 GEM HMOX1 HTR1D ID1 ID2 ID3 IFI44L IGFBP7 IL1A ITGA2 ITGA5 ITGB2 JAG1 JUNB KBTBD11 KCNA7 KIAA1549L KLHL13 LBH LPCAT2 LRRC8C LTBP2 MAT1A MBOAT2 MFAP2 MYO10 NCF2 NEDD9 NEK7 NIPAL4 NKAIN4 NRP2 NT5E NTF4 OSTM1 PAEP PDE4B PDGFA PHLDB1 PITPNC1 PLAU PLTP PLXNA2 PLXND1 PMEPA1 PODXL PRDM8 PRKCG PTHLH RBP1 RHOBTB3 RHOD RNF128 RTKN2 SACK1A SAMD13 SEMA7A SERPINA1 SERPINA5 SERPINE1 SFRP1 SGK1 SHC3 SIM2 SKIL SLC26A2 SLC6A8 SMAD4 SMAD7 SPHK1 SRGN TCEAL1 TGFBI TGM2 THBS1 TM4SF18 TMEM158 TSPAN5 TUBA4A TXNIP UACA VMA21 WNT10A WNT11 XYLT1 ZNF185 ZNF365
Column: NIHMS1728503-supplement-Table_S3.xlsx-Upregulated_by_SMAD4-Gene_Symbol
Caption: 135 genes that were upregulated and 254 genes that were downregulated by SMAD4 expression (**Table S3**)

Genes (252): ABCA12 ACOT4 ADGRB2 ADM AGR2 AKAP12 ALDH3A1 AMOT ANKRD22 AQP3 AQP5 ASAP3 AUTS2 AXIN2 C1QTNF1 C3 CACNB4 CACNG4 CAPN8 CCDC85C CD69 CD82 CEACAM5 CEMIP2 CHST10 CHST15 CITED2 CITED4 CLDN1 CLIC5 CLMN CLU CNKSR3 CNN3 COBL COL18A1 CRACD CSF1 CSF2 CST1 CST2 CST4 CST5 CUEDC1 CXCL14 CXCL8 CXCR4 DHCR24 DSG3 DUSP8 ECE1 EDAR EEF1A2 EGLN3 ELF3 EPAS1 EPB41 EPS8L1 EYA1 FAM13A FAM167A FAT4 FGD3 FGFBP1 FOSL1 FUT4 GABARAPL1 GBP2 GBP4 GDA GDF15 GIPC2 GJB2 GNE GNG11 GRHL3 GSN HEG1 HLA-B HMGN5 HOPX HS6ST1 HSPA2 HSPG2 ICAM1 ID3 IFI6 IFIT1 IFITM10 IGSF3 IL18R1 IL1R2 IL32 IL33R INHBB IRAG2 ISYNA1 ITGB4 ITGB8 JUP KCND2 KCNK5 KLHDC7A KLHL35 KLHL4 KLK10 KLK6 KREMEN1 KRT13 KRT4 LAMP5 LCK LCN2 LDLRAD4 LGALS8 LGR5 LHX6 LIPH LOXL4 LPXN LRRN1 LTB LUZP2 LYZ MAGEA3 MAN1A1 MARCKS MCAM MGP MME MMP28 MOB3C MSRB3 MYL9 NFATC1 NID1 NKD2 NTRK2 OAS1 OASL OLR1 OVOL2 P3H1 PADI1 PAG1 PAX7 PCSK9 PDGFB PDK4 PDLIM1 PEG10 PGM2L1 PHETA2 PID1 PLCXD3 PLIN2 POF1B PON3 PPFIBP2 PPL PRKAA2 PSMB9 PTGR1 PTGS1 RAB11FIP4 RAP1GAP RARRES1 RGMA RHOV RIMKLA RNF19B S100A4 SCARA3 SCN5A SCNN1A SDC3 SECTM1 SERPINB9 SGPP2 SH3BGRL3 SIGLEC6 SLC12A7 SLC15A1 SLC1A3 SLC22A23 SLC26A9 SLC29A3 SLC2A1 SLC2A12 SLC38A5 SLC4A11 SLC4A4 SLCO3A1 SLCO4A1 SLFN11 SMCO4 SNX10 SORBS2 SOX2 SOX4 SPINT1 SPNS2 SPOCD1 SPRR1A SPRR1B SPRR3 SPRY1 STAT5A STMN3 SUSD2 SYDE1 SYNPO SYT16 TACC2 TENM4 TENT5A TFPI TGFBR3 THBD THSD7A TLE4 TLR2 TMEM98 TMPRSS2 TMPRSS3 TNC TNFAIP2 TNFRSF1B TNFRSF9 TP53I11 TRABD2A TRIM29 TRIM31 TRIM36 TSPAN1 TUBB2B UBE2L6 UBXN11 UNC5B VIPR1 VSIG2 VWA5A WFDC2 WNT11 YPEL2 ZBTB7C ZIC2 ZIC5 ZNF175 ZNF28 ZNF468 ZNF704
Column: NIHMS1728503-supplement-Table_S3.xlsx-Downregulated_by_SMAD4-Gene_Symbol
Caption: 135 genes that were upregulated and 254 genes that were downregulated by SMAD4 expression (**Table S3**)

Genes (90): ACOT4 ADM ALDH3A1 AMOT AQP3 AQP5 AXIN2 C1QTNF1 CACNB4 CACNG4 CAPN8 CD69 CEMIP2 CHST15 CLU COBL CSF2 CST1 CST2 CST4 CXCL14 EEF1A2 EYA1 FAM167A GABARAPL1 GBP2 GBP4 GDA GDF15 GIPC2 GJB2 GNE GRHL3 HOPX ICAM1 IFIT1 KCND2 KCNK5 KLHL35 KLHL4 KLK10 KLK6 KRT13 LAMP5 LCK LCN2 LGALS8 LHX6 LIPH LPXN LRRN1 MCAM MME MSRB3 NKD2 OAS1 P3H1 PADI1 PAX7 PCSK9 PDGFB PDLIM1 PPFIBP2 PSMB9 RAB11FIP4 RNF112 SDC3 SERPINB9 SGPP2 SIGLEC6 SLC15A1 SLC22A23 SLC29A3 SLC2A1 SLC2A12 SLCO4A1 SOX2 SPINT1 SPRR1B STMN3 SYDE1 SYT16 TNC TNFAIP2 TRIM31 TUBB2B UBXN11 WFDC2 ZNF175 ZNF468
Column: NIHMS1728503-supplement-Table_S4.xlsx-sub-pool_1-Construct_ID; NIHMS1728503-supplement-Table_S4.xlsx-sub-pool_1-Gene_Symbol
Caption: into three barcoded ORF sub-pools. Each sub-pool contained the same five negative control ORFs (**Table S4**)

Genes (86): ADGRB2 ANKRD22 ASAP3 CD82 CHST10 CLIC5 CLMN CNKSR3 CNN3 CSF1 CST5 CUEDC1 CXCL8 CXCR4 DHCR24 EGLN3 ELF3 EPS8L1 FGFBP1 FOSL1 GNG11 HLA-B HS6ST1 HSPA2 ID1 ID2 ID3 IFI6 IL1R2 IL32 IRAG2 ISYNA1 ITGB8 JUP KRT4 LDLRAD4 LGR5 LOXL4 LUZP2 LYZ MMP28 MOB3C NFATC1 NTRK2 OASL OLR1 OVOL2 PDK4 PGM2L1 PHETA2 PID1 PLIN2 POF1B PRKAA2 RGMA RIMKLA RNF112 RUNX3 S100A4 SECTM1 SH3BGRL3 SLC12A7 SLC26A9 SLC38A5 SLCO3A1 SMCO4 SNX10 SPRR3 SPRY1 STAT5A TENT5A TFPI TGFBR3 TLR2 TMEM98 TMPRSS2 TMPRSS3 TNFRSF1B TNFRSF9 TP53I11 TRIM29 TSPAN1 UBE2L6 VIPR1 VSIG2 VWA5A
Column: NIHMS1728503-supplement-Table_S4.xlsx-sub-pool_2-Construct_ID; NIHMS1728503-supplement-Table_S4.xlsx-sub-pool_2-Gene_Symbol
Caption: into three barcoded ORF sub-pools. Each sub-pool contained the same five negative control ORFs (**Table S4**)

Genes (51): AGR2 CEACAM5 CITED2 CITED4 CLDN1 CRACD CXCL8 DUSP8 ECE1 EDAR EPAS1 EPB41 FAM13A FGD3 FUT4 GSN HMGN5 IGSF3 IL18R1 IL33R INHBB KLHDC7A MAGEA3 MARCKS MGP MYL9 NID1 PAG1 PLCXD3 PON3 PTGR1 PTGS1 RAP1GAP RARRES1 RHOV RNF112 SCARA3 SCN5A SCNN1A SLC1A3 SLFN11 SORBS2 SOX4 SPNS2 THBD TLE4 TRABD2A UNC5B WNT11 YPEL2 ZBTB7C
Column: NIHMS1728503-supplement-Table_S4.xlsx-sub-pool_3-Construct_ID
Caption: into three barcoded ORF sub-pools. Each sub-pool contained the same five negative control ORFs (**Table S4**)

Genes (53): AGR2 CEACAM5 CITED2 CITED4 CLDN1 CRACD CXCL8 DUSP8 ECE1 EDAR EPAS1 EPB41 FAM13A FGD3 FUT4 GSN HMGN5 IGSF3 IL18R1 IL33R INHBB KLHDC7A MAGEA3 MARCKS MGP MYL9 NID1 PAG1 PLCXD3 PON3 PTGR1 PTGS1 RAP1GAP RARRES1 RHOV RNF112 SCARA3 SCN5A SCNN1A SLC1A3 SLFN11 SORBS2 SOX4 SPNS2 SUSD2 THBD TLE4 TRABD2A UNC5B WNT11 YPEL2 ZBTB7C ZNF28
Column: NIHMS1728503-supplement-Table_S4.xlsx-sub-pool_3-Gene_Symbol
Caption: into three barcoded ORF sub-pools. Each sub-pool contained the same five negative control ORFs (**Table S4**)

Paper: PMC8350598
